Paper: PMC10854145
Gene lists read by software from the paper's tables and supplementary files (Rummagene). Names were converted to human gene symbols, whatever the organism studied; row order is not kept.

Column: 12920_2024_1818_MOESM2_ESM.xls-Table_S4-Table_S4_IRG
Genes (1083): AATF, ABCC1, ABCC4, ABCD1, ABCG4, ACBD6, ACER3, ACP7, ACR, ADAD2, ADAM11, ADAMTS15, ADAMTS2, ADAP1, ADARB1, ADGRL1, ADISSP, ADPRHL1, AGAP2, AGPAT4, AHNAK2, AHSA1, AIFM1, AIM2, AJAP1, AKAP6, AKR1B10, AKR1C1, AKR1C2, AKR1C3, AKT1, ALG9, AMH, AMN, ANAPC1, ANGEL1, ANK1, ANKRD18B, ANKRD37, ANKRD63, ANO1, ANO9, APLN, APLP2, APOL2, APP, AQP10, AQP5, AQP9, ARAP3, ARHGAP18, ARHGAP8, ARL4D, ARL5B, ARMC10, ARMCX1, ARMH4, ARSA, ARSI, ASCL5, ASIC2, ASPNAT, ASPRV1, ATAD1, ATG5, ATIC, ATN1, ATP13A2, ATP13A5, ATP2B3, ATP5F1B, ATP5F1C, ATP5MC3, ATP5PO, ATP6V0E1, ATP6V1C2, ATP6V1D, AUP1, AUTS2, AZGP1, B3GNT4, B4GALNT1, B4GALNT4, B4GALT2, BACE1, BAK1, BASP1, BATF2, BBOX1, BCAR3, BCL2A1, BDKRB2, BECN2, BEND6, BEND7, BLM, BLMH, BOP1, BORA, BPIFC, BRSK1, BSG, BST2, BUB1, C11orf86, C11orf87, C19orf25, C1orf162, C1orf56, C6orf15, CA12, CACNA1A, CACNA2D3, CACNB3, CACYBP, CALB2, CALHM3, CALHM5, CALR, CAMK2A, CAPN9, CARD16, CARD18, CASKIN1, CASP1, CASP14, CASP4, CAV1, CAVIN4, CBARP, CBLC, CBX2, CCDC167, CCDC169, CCDC187, CCDC190, CCDC194, CCDC3, CCDC71L, CCDC82, CCDC85C, CCDC86, CCDC89, CCL11, CCL7, CCNA1, CCNB1, CCNB1IP1, CCND1, CCT3, CCT4, CCT5, CCT6A, CCT7, CCT8, CD151, CD163, CD209, CD9, CDA, CDC123, CDC20, CDCA3, CDH1, CDH11, CDH3, CDK6, CDK8, CDKN3, CDX2, CEACAM19, CENPW, CEP164, CEP170B, CEP55, CEP57, CEP85L, CERCAM, CERS5, CES1, CES4A, CFAP263, CFHR4, CFL1, CGB7, CHCHD2, CHD4, CHEK2, CHGB, CHN2, CHPF, CHRM1, CHRM3, CHRNA5, CHST11, CHTF18, CIAO1, CISD3, CKMT1A, CKS1B, CKS2, CLEC11A, CLMP, CLN6, CLPB, CLPP, CLPTM1L, CLUL1, CNGB1, COL11A1, COL12A1, COL13A1, COL1A1, COL1A2, COL24A1, COL4A1, COL4A2, COL4A6, COL5A1, COL5A2, COL5A3, COL6A2, COL6A3, COPS7A, COQ3, COTL1, COX4I1, COX5A, COX5B, COX6A1, COX7A1, CPA4, CPQ, CPSF3, CRABP2, CRCT1, CRHR2, CSAG1, CSAG2, CSAG3, CSDC2, CSF2, CSNK2A3, CSPG4, CTSC, CTSK, CTSV, CTTN, CXCL14, CXCR1, CYP1A1, CYP26A1, CYP26B1, CYP2W1, CYP4F11, CYP51A1, CYRIA, CYRIB, DALRD3, DAP3, DARS2, DCBLD1, DDIAS, DDIT3, DDX18, DDX24, DDX39A, DEF8, DEPDC7, DGKE, DGUOK, DHCR7, DHRS7, DIAPH2, DKC1, DKK3, DLAT, DLX1, DLX2, DLX3, DMKN, DMRT2, DNAH17, DNAJA2, DNAJB4, DNASE1L2, DNMBP, DNMT3B, DPF1, DSC1, DSCAM, DSG4, DSPP, DUSP9, DYNC1I1, DYRK4, DYSF, ECHDC1, EEF1A1, EEF1E1, EEF1G, EFNB3, EI24, EIF2B2, EIF2S1, EIF3C, EIF5AL1, EIPR1, ELAC2, ELAVL2, EMC8, EMG1, EML1, EMX1, ENC1, ENDOD1, ENO1, ENTPD6, ENTPD8, ENTREP3, EPCAM, EQTN, EREG, ERMARD, ETFA, ETHE1, ETV4, EVA1A, EXO1, EXOSC8, F2RL1, FABP4, FAHD2B, FAM171A2, FAM178B, FAM89B, FANCI, FAP, FASN, FATE1, FBL, FBLIM1, FCF1, FCGR3A, FCN3, FDFT1, FDPS, FGFBP2, FGFBP3, FGFR2, FGFR4, FIBP, FKBP10, FKBP14, FKBP7, FLRT2, FLRT3, FLVCR1, FOLR3, FOXA2, FOXM1, FOXN2, FOXRED1, FRY, FSTL3, FZD2, G6PD, GAL, GALNT13, GALNT6, GAPDH, GARIN1B, GART, GAST, GATA4, GATAD1, GBP5, GDA, GDPD2, GDPD5, GHR, GJA1, GJB1, GJB2, GJB5, GJB6, GJC1, GLIPR2, GLT8D2, GMPR, GNPDA1, GOLGA5, GOLGA7B, GOLGA8B, GOT2, GP2, GPC4, GPD2, GPR153, GPR158, GPR162, GPR19, GPR39, GPR63, GPR68, GPX8, GREM1, GRIA3, GSC, GSDMA, GSDMB, GSKIP, GUCA1A, HAX1, HDAC2, HDDC2, HDGF, HEATR1, HEATR3, HEBP2, HEPHL1, HERC6, HGH1, HID1, HIGD1A, HINT2, HKDC1, HMGA2, HMMR, HMOX2, HNF4G, HORMAD1, HOXA10, HOXA11, HOXA5, HOXA9, HOXB13, HOXB6, HOXB8, HOXC4, HOXC6, HOXC9, HOXD10, HRAS, HRCT1, HS1BP3, HS3ST6, HSP90AA1, HSP90B1, HSPB3, HSPH1, HTR2C, HTR7, HTRA1, HTRA3, HYOU1, IFI44, IFIT1, IFIT3, IFITM3, IFT22, IGF2BP3, IGFBP6, IGFL1, IGFL2, IGFL3, IGSF22, IL17RE, IL18RAP, IL1R1, IL1R2, IL24, IL27, IL36G, IL36RN, IL7R, ILF2, IMPA2, INHBA, INPP4A, INTS13, INTS14, IPO5, IRAK1BP1, IRX1, IRX2, ISG15, ISG20, ISM1, ITFG2, ITGA5, ITIH4, JAKMIP3, JKAMP, JMJD4, JRKL, KCNE4, KCNH1, KCNJ8, KCNK7, KDELR2, KDELR3, KHDC1L, KIAA1549, KIF3C, KIF9, KIR2DL4, KLC2, KLF14, KLF7, KLK14, KLK6, KLK7, KLK8, KLK9, KPLCE, KPNA2, KRT1, KRT16, KRT18, KRT34, KRT6B, KRT75, KRT8, KRTDAP, LAG3, LAMA4, LAMB1, LAMC1, LAMC2, LAMP1, LAPTM4B, LCE1F, LCE2C, LCE2D, LCE3D, LCE3E, LCP1, LDHA, LGALS1, LGI3, LGR6, LHFPL7, LHX1, LILRA5, LIPK, LIPN, LPAR3, LPO, LRFN1, LRP4, LRRC17, LRRC3, LRRD1, LY6G6C, LYPD8, LYSET, M6PR, MAD1L1, MAGEA11, MAGEA3, MAGEA4, MAGEA6, MAGEB17, MAGEB2, MAGEH1, MAP1A, MAP3K20, MARCO, MARVELD3, MATCAP2, MATN2, MCRIP1, MDFI, MDN1, ME1, MED19, MEIS3, MFAP2, MFAP5, MIA2, MICAL1, MINPP1, MLST8, MMP1, MMP10, MMP11, MMP13, MMP2, MMP3, MMP8, MOGS, MRAP2, MRM1, MRPL17, MRPL18, MRPL24, MRPL27, MRPL39, MRPL45, MRPL51, MRPS18C, MRPS35, MRTO4, MSI1, MST1, MSTO1, MSX2, MT3, MTCL3, MTFR2, MTHFD1L, MTIF3, MTRF1, MUC5B, MUCL1, MUSK, MX1, MXRA5, MYBPHL, MYH13, MYO1B, NACAD, NACC1, NAP1L2, NAPEPLD, NAV3, NAXE, NCF2, NDN, NDUFA7, NDUFA9, NDUFAF1, NDUFS2, NDUFS7, NECAB2, NECTIN1, NEK2, NETO2, NFE2L2, NFE2L3, NGF, NIPA2, NIPAL4, NIPSNAP1, NKAPD1, NKPD1, NLRP10, NLRP9, NLRX1, NME1, NOC2L, NOL10, NOSTRIN, NPIPB15, NPM1, NPM3, NPRL3, NPY4R, NRBF2, NRBP1, NRN1, NSMCE2, NT5C3B, NTM, NTS, NUDT5, NUF2, NUP50, NUTF2, NUTM1, NXPE1, NYAP1, OAF, OAS1, OAS2, OCIAD2, ODC1, OLA1, OR6C70, OTUB1, P3H1, P4HA2, P4HA3, PA2G4, PACSIN3, PADI3, PAEP, PAICS, PAK6, PALM3, PAQR6, PARP11, PCDHB11, PCDHB2, PCDHB5, PCDHB6, PCDHGC5, PCMT1, PCNX1, PCOLCE, PCSK1N, PCSK9, PCYT1B, PDCD11, PDF, PDGFRB, PDIA6, PDK1, PDK4, PDPN, PDSS1, PDZD7, PERM1, PERP, PES1, PEX1, PEX5, PEX7, PGAM1, PGF, PGM2L1, PHB1, PHB2, PJVK, PKP3, PLA2G2F, PLAU, PLCB3, PLD6, PLEK2, PLEKHG4B, PLEKHJ1, PLIN2, PLOD1, PLOD3, PLPPR1, PNCK, PNLDC1, PNO1, PNP, PNPLA1, PNPLA3, PNPT1, POLD2, POLR1B, POLR3G, POMP, POSTN, POU5F1B, POU6F2, PPA1, PPA2, PPARGC1A, PPAT, PPIF, PPIH, PPP1CA, PPP1R14C, PPP4R4, PRAME, PRCP, PRKX, PRMT3, PROCR, PRPF3, PRR11, PRR15, PRR19, PRR22, PRR4, PRSS23, PSEN2, PSG4, PSMA1, PSMA4, PSMA5, PSMA6, PSMB4, PSMB8, PSMC2, PSMD11, PSMD7, PSME3, PSMG1, PSRC1, PSTPIP2, PTCH1, PTGES3L, PTK7, PTRH2, PTTG1, PTTG2, PTX3, PUS7, PYCARD, PYCR1, QSOX1, RAB5C, RABAC1, RACK1, RAET1G, RAN, RAP2C, RASSF7, RBM7, RBMS1, RCN3, RDH11, RDH12, REC114, REXO2, RGS10, RGS20, RHBDL1, RHOD, RIGI, RNASE7, RND2, RNF152, RNF26, ROBO3, ROS1, RP9, RPE65, RPIA, RPL10A, RPL14, RPL17, RPL19, RPL21, RPL23A, RPL27, RPL29, RPL31, RPL32, RPL34, RPL36, RPL37, RPL3L, RPL4, RPL41, RPLP1, RPP38, RPS14, RPS15, RPS17, RPS18, RPS23, RPS27, RPS5, RPS6, RPS7, RPS8, RPSA, RPUSD2, RSAD2, RSL1D1, RSPH10B, RUMY4, RUSC1, RUVBL1, RWDD1, S100A12, S100A5, SAAL1, SACK1A, SACK1F, SAGE1, SAMD9, SAP18, SAT2, SBSN, SCGB3A1, SCN2A, SCN9A, SCNN1D, SDHAF4, SDHD, SDR9C7, SEC16B, SEC23A, SEMA3C, SEMA4G, SEMA6B, SERPINE1, SERPINH1, SETD3, SFXN1, SH2D5, SH3RF3, SINHCAF, SIRT4, SKA1, SKA3, SLAMF9, SLC13A2, SLC19A1, SLC22A17, SLC24A2, SLC25A15, SLC25A22, SLC27A4, SLC27A5, SLC29A1, SLC29A4, SLC35A1, SLC35B1, SLC35E4, SLC35F2, SLC35F3, SLC37A4, SLC39A2, SLC44A4, SLC45A3, SLC5A12, SLC6A11, SLC6A2, SLC7A11, SLCO1B3, SLITRK4, SLITRK6, SLX9, SMCO4, SMIM3, SMN2, SMO, SMTN, SMURF1, SNAPC1, SNRNP25, SNRPE, SOAT1, SOD1, SORD, SOX11, SOX12, SPAG5, SPARC, SPATA1, SPC24, SPINDOC, SPINK6, SPOCK1, SPRR2B, SPRR2G, SPRR4, SPTLC3, SQLE, SQOR, SRPX, SST, ST3GAL4, STARD10, STEAP2, STIP1, STON2, STPG3, STX8, SUGT1, SULF1, SULT4A1, SWT1, SYCE3, SYT12, SYT7, TAGLN, TBR1, TCEAL7, TCEAL8, TCFL5, TCHHL1, TCP10L, TDRD9, TEAD4, TESMIN, TET3, TEX29, TFAP4, TFF3, TFPI, TG, TGFB1, TGM2, TH, TIMP2, TKFC, TLCD1, TM4SF19, TMED10, TMEM100, TMEM106A, TMEM171, TMEM177, TMEM181, TMEM182, TMEM190, TMEM236, TMEM238, TMEM248, TMEM45A, TMEM54, TMEM63C, TMEM95, TMEM97, TMSB10, TNFSF18, TNNI3, TOMM20, TOMM34, TPI1, TRAF4, TRAP1, TREM1, TREM2, TRIM63, TRIML2, TRPV3, TSEN15, TSPAN18, TSTD1, TTC9C, TTK, TTL, TTLL12, TUBA4A, TUBAL3, TUBB4B, TUBG1, TWIST1, TXNDC17, TYSND1, TYW2, UBA52, UBA6, UBASH3B, UBE2D1, UBE2F, UBE2Q1, UBE2T, UBE3D, UBE4A, UBTD1, UBXN8, UCHL3, UFC1, UGT1A1, UGT8, ULBP2, ULBP3, UNC119, UQCRH, UQCRQ, USP2, USP5, VAMP8, VCAN, VCX, VCX3B, VDAC1, VEGFC, VGLL1, VIL1, VN1R1, VPS37D, VRK1, VWA5B2, WBP4, WDR18, WDR4, WDR43, WFDC12, XPNPEP1, XPOT, YDJC, YRDC, ZDHHC24, ZFTA, ZNF280A, ZNF365, ZNF608, ZNF622, ZNF670

Column: 12920_2024_1818_MOESM2_ESM.xls-Table_S5-Table_S5_Subnetwork_of_IRG
Genes (860): AATF, ABCC1, ABCC4, ABCD1, ABCG4, ACER3, ADAM11, ADAMTS15, ADAMTS2, ADAP1, ADARB1, ADISSP, AGAP2, AGPAT4, AHNAK2, AHSA1, AIFM1, AIM2, AJAP1, AKAP6, AKR1B10, AKR1C1, AKR1C2, AKR1C3, AKT1, ALG9, AMH, AMN, ANAPC1, ANGEL1, ANO1, ANO9, APLN, APLP2, APOL2, APP, AQP5, AQP9, ARAP3, ARHGAP18, ARL4D, ARL5B, ARMC10, ARMCX1, ARSA, ARSI, ASPNAT, ASPRV1, ATAD1, ATG5, ATIC, ATN1, ATP13A2, ATP6V0E1, ATP6V1D, AUP1, AUTS2, AZGP1, B4GALNT1, B4GALNT4, B4GALT2, BACE1, BAK1, BASP1, BATF2, BCAR3, BCL2A1, BDKRB2, BLM, BLMH, BOP1, BORA, BRSK1, BSG, BST2, BUB1, C19orf25, C1orf162, CA12, CACNA1A, CACNA2D3, CACNB3, CACYBP, CALR, CAMK2A, CARD16, CARD18, CASKIN1, CASP1, CASP4, CAV1, CBX2, CCDC167, CCDC71L, CCDC82, CCDC85C, CCDC86, CCL11, CCNB1, CCNB1IP1, CCND1, CCT3, CCT4, CCT5, CCT6A, CCT7, CCT8, CD151, CD163, CD209, CD276, CD9, CDA, CDC123, CDC20, CDCA3, CDH1, CDH11, CDH3, CDK6, CDK8, CDKN3, CEACAM19, CENPW, CEP164, CEP170B, CEP55, CEP57, CEP85L, CERCAM, CERS5, CES1, CFL1, CGB7, CHCHD2, CHD4, CHEK2, CHN2, CHPF, CHRM1, CHRM3, CHRNA5, CHST11, CHTF18, CIAO1, CISD3, CKS1B, CKS2, CLEC11A, CLMP, CLN6, CLPB, CLPP, CLPTM1L, CNGB1, COL11A1, COL12A1, COL13A1, COL1A1, COL1A2, COL24A1, COL4A1, COL4A2, COL4A6, COL5A1, COL5A2, COL5A3, COL6A2, COL6A3, COPS7A, COQ3, COTL1, COX4I1, COX5A, COX5B, COX6A1, COX7A1, CPQ, CPSF3, CRABP2, CRCT1, CRHR2, CSAG1, CSDC2, CSF2, CSPG4, CTSC, CTSK, CTSV, CTTN, CXCL14, CXCR1, CYP26A1, CYP26B1, CYP2W1, CYP4F11, CYRIA, CYRIB, DALRD3, DAP3, DARS2, DCBLD1, DDIAS, DDIT3, DDX18, DDX24, DDX39A, DEF8, DEPDC7, DGKE, DGUOK, DHCR7, DHRS7, DIAPH2, DKC1, DKK3, DLAT, DLX1, DLX2, DLX3, DMKN, DMRT2, DNAJA2, DNAJB4, DNMBP, DNMT3B, DSC1, DSCAM, DYNC1I1, DYRK4, DYSF, ECHDC1, EEF1A1, EEF1E1, EEF1G, EFNB3, EI24, EIF2B2, EIF2S1, EIF3C, ELAC2, ELAVL2, EMC8, EMG1, EML1, ENC1, ENDOD1, ENO1, ENTPD6, ENTPD8, ENTREP3, EPCAM, EREG, ERMARD, ETFA, ETHE1, ETV4, EVA1A, EXO1, EXOSC8, F2RL1, FAHD2B, FAM171A2, FAM178B, FAM89B, FANCI, FAP, FASN, FBL, FBLIM1, FCF1, FCGR3A, FCN3, FDFT1, FDPS, FGFBP3, FGFR2, FIBP, FKBP10, FKBP14, FKBP7, FLRT2, FLRT3, FLVCR1, FOXA2, FOXM1, FOXN2, FOXRED1, FSTL3, FZD2, G6PD, GALNT6, GAPDH, GART, GATA4, GATAD1, GBP5, GDPD5, GHR, GJA1, GJB1, GJB2, GJB5, GJB6, GJC1, GLIPR2, GLT8D2, GMPR, GNPDA1, GOLGA5, GOLGA7B, GOT2, GP2, GPC4, GPD2, GPR153, GPR162, GPR39, GPR63, GPR68, GPX8, GREM1, GRIA3, GSC, GSDMA, GSKIP, GUCA1A, HAX1, HDAC2, HDDC2, HDGF, HEATR1, HEATR3, HEBP2, HEPHL1, HERC6, HGH1, HIGD1A, HINT2, HKDC1, HMGA2, HMMR, HMOX2, HOXA10, HOXA11, HOXA5, HOXA9, HOXB13, HOXB6, HOXB8, HOXC4, HOXC6, HOXC9, HRAS, HS1BP3, HSP90AA1, HSP90B1, HSPH1, HTR7, HTRA1, HTRA3, HYOU1, IFI44, IFIT1, IFIT3, IFITM3, IFT22, IGF2BP3, IL17RE, IL18RAP, IL1R1, IL24, IL27, IL36G, IL36RN, IL7R, ILF2, IMPA2, INHBA, INPP4A, IPO5, IRX1, IRX2, ISG15, ISG20, ISM1, ITFG2, ITGA5, JAKMIP3, JKAMP, JMJD4, JRKL, KCNE4, KCNH1, KCNJ8, KDELR2, KDELR3, KIAA1549, KIF3C, KIF9, KIR2DL4, KLC2, KLF7, KLK6, KLK7, KLK8, KPLCE, KPNA2, KRT1, KRT16, KRT18, KRT6B, KRT75, KRT8, KRTDAP, LAG3, LAMA4, LAMB1, LAMC1, LAMC2, LAPTM4B, LCE1F, LCE2C, LCE2D, LCE3D, LCE3E, LCP1, LDHA, LGALS1, LGR6, LHX1, LILRA5, LIPK, LIPN, LPAR3, LPO, LRP4, LRRC17, LRRC3, LYSET, M6PR, MAD1L1, MAGEA11, MAGEA3, MAGEA4, MAGEA6, MAGEH1, MAP1A, MARCO, MARVELD3, MATN2, MDFI, MDN1, ME1, MED19, MFAP2, MFAP5, MICAL1, MINPP1, MLST8, MMP1, MMP10, MMP11, MMP13, MMP2, MMP3, MMP8, MOGS, MRAP2, MRM1, MRPL17, MRPL18, MRPL24, MRPL27, MRPL39, MRPL45, MRPL51, MRPS18C, MRPS35, MRTO4, MSI1, MST1, MSTO1, MSX2, MT3, MTFR2, MTHFD1L, MTIF3, MTRF1, MUC5B, MUCL1, MUSK, MX1, MXRA5, MYO1B, NACAD, NACC1, NAP1L2, NAPEPLD, NAV3, NCF2, NDN, NDUFA7, NDUFA9, NDUFAF1, NDUFS2, NDUFS7, NEK2, NETO2, NFE2L2, NFE2L3, NGF, NIPA2, NIPAL4, NIPSNAP1, NKPD1, NLRP10, NLRX1, NME1, NOC2L, NOL10, NOSTRIN, NPM1, NPM3, NPRL3, NRBF2, NRBP1, NSMCE2, NT5C3B, NTM, NUDT5, NUF2, NUP50, NUTF2, NYAP1, OAF, OAS1, OAS2, OCIAD2, ODC1, OLA1, OTUB1, P3H1, P4HA2, P4HA3, PA2G4, PACSIN3, PAICS, PARP11, PCMT1, PCOLCE, PCSK1N, PCSK9, PCYT1B, PDCD11, PDF, PDGFRB, PDIA6, PDK1, PDK4, PDPN, PDSS1, PERM1, PERP, PES1, PEX1, PEX5, PEX7, PGAM1, PGM2L1, PHB1, PHB2, PKP3, PLAU, PLCB3, PLD6, PLEK2, PLEKHG4B, PLOD1, PLOD3, PNCK, PNO1, PNP, PNPLA1, PNPLA3, PNPT1, POLD2, POLR1B, POLR3G, POMP, POSTN, POU6F2, PPA1, PPA2, PPAT, PPIF, PPIH, PPP1CA, PPP1R14C, PRAME, PRCP, PRKX, PRMT3, PROCR, PRPF3, PRR11, PRR15, PRR22, PRSS23, PSEN2, PSMA1, PSMA4, PSMA5, PSMA6, PSMB4, PSMB8, PSMC2, PSMD11, PSMD7, PSME3, PSMG1, PSRC1, PSTPIP2, PTCH1, PTGES3L, PTK7, PTRH2, PTTG1, PUS7, PYCARD, PYCR1, QSOX1, RAB5C, RABAC1, RAET1G, RAN, RAP2C, RASSF7, RBM7, RBMS1, RCN3, RDH11, RDH12, REXO2, RGS10, RGS20, RHBDL1, RHOD, RIGI, RNASE7, RND2, RNF26, ROBO3, ROS1, RP9, RPIA, RPL10A, RPL14, RPL17, RPL19, RPL21, RPL23A, RPL27, RPL29, RPL31, RPL32, RPL34, RPL36, RPL37, RPL3L, RPL4, RPLP1, RPP38, RPS14, RPS15, RPS17, RPS18, RPS23, RPS27, RPS5, RPS6, RPS7, RPS8, RPSA, RPUSD2, RSAD2, RSL1D1, RUMY4, RUSC1, RUVBL1, RWDD1, S100A12, SAAL1, SACK1A, SACK1F, SAGE1, SAMD9, SAP18, SAT2, SBSN, SCGB3A1, SCN9A, SDHD, SDR9C7, SEC23A, SEMA3C, SEMA4G, SEMA6B, SERPINE1, SERPINH1, SETD3, SFXN1, SH2D5, SH3RF3, SKA1, SKA3, SLC19A1, SLC22A17, SLC24A2, SLC25A15, SLC25A22, SLC27A4, SLC27A5, SLC29A1, SLC29A4, SLC35A1, SLC35B1, SLC35E4, SLC35F2, SLC37A4, SLC39A2, SLC45A3, SLC6A11, SLC6A2, SLC7A11, SLITRK6, SLX9, SMIM3, SMO, SMTN, SMURF1, SNAPC1, SNRNP25, SNRPE, SOAT1, SOD1, SORD, SOX11, SOX12, SPAG5, SPARC, SPC24, SPOCK1, SPRR2B, SPRR2G, SPRR4, SPTLC3, SQLE, SRPX, ST3GAL4, STARD10, STIP1, STON2, STX8, SUGT1, SULF1, SULT4A1, SWT1, SYCE3, SYT7, TAGLN, TCEAL7, TCEAL8, TCFL5, TCHHL1, TEAD4, TET3, TFAP4, TFF3, TFPI, TGFB1, TGM2, TH, TIMP2, TLCD1, TMED10, TMEM106A, TMEM171, TMEM177, TMEM181, TMEM248, TMEM45A, TMEM54, TMEM97, TMSB10, TOMM20, TOMM34, TPI1, TRAF4, TRAP1, TREM2, TRIM63, TRPV3, TSEN15, TSPAN18, TSTD1, TTC9C, TTK, TTL, TTLL12, TUBA4A, TUBB4B, TUBG1, TWIST1, TXNDC17, TYSND1, TYW2, UBA52, UBA6, UBASH3B, UBE2D1, UBE2F, UBE2Q1, UBE2T, UBE3D, UBE4A, UBTD1, UBXN8, UCHL3, UFC1, UGT8, ULBP2, ULBP3, UNC119, UQCRH, UQCRQ, USP5, VAMP8, VCAN, VCX, VCX3B, VDAC1, VEGFC, VPS37D, VRK1, WBP4, WDR18, WDR4, WDR43, WFDC12, XPNPEP1, XPOT, YDJC, YRDC, ZDHHC24, ZFTA, ZNF280A, ZNF365, ZNF622, ZNF670

Column: 12920_2024_1818_MOESM2_ESM.xls-Table_S6-Table_S6_The_relationship_of_IRG_and_IWHMB_of_HGS
Genes (772): AATF, ABCC1, ABCD1, ABCG4, ACER3, ADAM11, ADAMTS15, ADAMTS2, ADAP1, ADARB1, ADISSP, AGAP2, AGPAT4, AHNAK2, AHSA1, AIFM1, AIM2, AKAP6, AKR1B10, AKR1C1, AKR1C2, AKR1C3, AKT1, ALG9, AMH, AMN, ANAPC1, ANO1, ANO9, APLN, APLP2, APOL2, APP, AQP5, ARAP3, ARHGAP18, ARL4D, ARL5B, ARMCX1, ARSA, ARSI, ASPNAT, ASPRV1, ATAD1, ATG5, ATIC, ATN1, ATP13A2, ATP6V0E1, ATP6V1D, AUTS2, AZGP1, B4GALNT1, B4GALNT4, B4GALT2, BACE1, BAK1, BASP1, BATF2, BCAR3, BCL2A1, BDKRB2, BLM, BLMH, BOP1, BORA, BRSK1, BST2, C19orf25, C1orf162, CA12, CACNA1A, CACNA2D3, CACYBP, CALR, CAMK2A, CARD16, CARD18, CASKIN1, CASP1, CAV1, CCDC167, CCDC71L, CCDC82, CCDC85C, CCL11, CCNB1, CCNB1IP1, CCND1, CCT3, CCT4, CCT5, CCT6A, CCT7, CCT8, CD151, CD163, CD209, CD276, CD9, CDA, CDC123, CDC20, CDCA3, CDH1, CDH11, CDK6, CDK8, CDKN3, CEACAM19, CENPW, CEP164, CEP170B, CEP55, CEP57, CEP85L, CERCAM, CERS5, CES1, CFL1, CGB7, CHCHD2, CHD4, CHEK2, CHN2, CHPF, CHRM1, CHST11, CHTF18, CIAO1, CISD3, CKS1B, CKS2, CLEC11A, CLMP, CLN6, CLPB, CLPP, CLPTM1L, CNGB1, COL11A1, COL13A1, COL1A1, COL1A2, COL24A1, COL4A1, COL4A2, COL4A6, COL5A1, COL5A2, COL5A3, COL6A2, COL6A3, COPS7A, COQ3, COTL1, COX4I1, COX5A, COX5B, COX7A1, CPQ, CPSF3, CRABP2, CRHR2, CSAG1, CSDC2, CSPG4, CTSC, CTSK, CTSV, CTTN, CXCL14, CXCR1, CYP26A1, CYP26B1, CYP2W1, CYP4F11, CYRIA, CYRIB, DALRD3, DAP3, DARS2, DCBLD1, DDIAS, DDX18, DDX24, DDX39A, DEF8, DEPDC7, DGKE, DHCR7, DHRS7, DIAPH2, DKC1, DKK3, DLAT, DLX1, DLX2, DLX3, DMKN, DMRT2, DNAJA2, DNAJB4, DNMBP, DNMT3B, DSC1, DSCAM, DYNC1I1, DYRK4, DYSF, ECHDC1, EEF1A1, EEF1E1, EFNB3, EI24, EIF2B2, EIF2S1, EIF3C, ELAC2, ELAVL2, EMC8, EMG1, EML1, ENC1, ENDOD1, ENO1, ENTPD6, ENTPD8, EPCAM, ERMARD, ETFA, ETHE1, ETV4, EVA1A, EXO1, EXOSC8, F2RL1, FAM171A2, FAM89B, FANCI, FAP, FASN, FBL, FBLIM1, FCF1, FCGR3A, FCN3, FDFT1, FDPS, FGFBP3, FGFR2, FIBP, FKBP10, FKBP14, FKBP7, FLRT2, FLRT3, FLVCR1, FOXA2, FOXM1, FOXN2, FSTL3, FZD2, G6PD, GALNT6, GAPDH, GART, GATA4, GATAD1, GBP5, GDPD5, GHR, GJA1, GJB1, GJB2, GJB5, GJB6, GJC1, GLIPR2, GLT8D2, GMPR, GNPDA1, GOLGA5, GOLGA7B, GOT2, GP2, GPC4, GPD2, GPR153, GPR162, GPR39, GPR63, GPR68, GPX8, GREM1, GRIA3, GSC, GSDMA, GSKIP, GUCA1A, HAX1, HDAC2, HDGF, HEATR1, HEBP2, HEPHL1, HERC6, HGH1, HIGD1A, HINT2, HKDC1, HMMR, HOXA10, HOXA11, HOXA5, HOXA9, HOXB13, HOXC6, HOXC9, HRAS, HS1BP3, HSP90AA1, HSP90B1, HSPH1, HTR7, HTRA1, HTRA3, HYOU1, IFI44, IFIT1, IFIT3, IFITM3, IFT22, IGF2BP3, IL17RE, IL18RAP, IL1R1, IL24, IL27, IL36G, IL36RN, IL7R, ILF2, IMPA2, INHBA, INPP4A, IPO5, IRX1, IRX2, ISG15, ISG20, ISM1, ITFG2, ITGA5, JAKMIP3, JKAMP, JMJD4, JRKL, KCNE4, KCNH1, KCNJ8, KDELR2, KDELR3, KIAA1549, KIF3C, KIF9, KIR2DL4, KLC2, KLF7, KLK6, KLK7, KLK8, KPLCE, KPNA2, KRT1, KRT16, KRT18, KRT6B, KRT75, KRTDAP, LAG3, LAMA4, LAMB1, LAMC1, LAMC2, LAPTM4B, LCE1F, LCE2C, LCE2D, LCE3E, LCP1, LDHA, LGALS1, LHX1, LILRA5, LIPK, LIPN, LPAR3, LPO, LRP4, LRRC17, LRRC3, M6PR, MAD1L1, MAGEA3, MAGEA4, MAGEA6, MAGEH1, MAP1A, MARCO, MATN2, MDFI, MDN1, ME1, MED19, MFAP2, MFAP5, MICAL1, MINPP1, MMP10, MMP11, MMP13, MMP2, MMP3, MMP8, MOGS, MRAP2, MRM1, MRPL17, MRPL18, MRPL24, MRPL27, MRPL39, MRPL45, MRPL51, MRPS18C, MRPS35, MRTO4, MSI1, MST1, MSTO1, MSX2, MT3, MTIF3, MTRF1, MUC5B, MUCL1, MUSK, MX1, MXRA5, MYO1B, NACAD, NACC1, NAP1L2, NAPEPLD, NAV3, NCF2, NDN, NDUFA7, NDUFA9, NDUFAF1, NDUFS2, NDUFS7, NEK2, NETO2, NFE2L2, NFE2L3, NGF, NIPA2, NIPAL4, NIPSNAP1, NKPD1, NLRP10, NLRX1, NOC2L, NOL10, NOSTRIN, NPM1, NPRL3, NRBF2, NRBP1, NSMCE2, NTM, NUDT5, NUF2, NUP50, OAF, OAS1, OAS2, OCIAD2, ODC1, OTUB1, P3H1, P4HA2, P4HA3, PA2G4, PACSIN3, PAICS, PARP11, PCMT1, PCOLCE, PCSK1N, PCSK9, PCYT1B, PDCD11, PDF, PDGFRB, PDK1, PDK4, PDPN, PDSS1, PERM1, PERP, PES1, PEX1, PEX5, PEX7, PGAM1, PGM2L1, PHB2, PKP3, PLAU, PLCB3, PLD6, PLEK2, PLEKHG4B, PLOD1, PLOD3, PNCK, PNO1, PNP, PNPLA1, PNPLA3, PNPT1, POLR1B, POLR3G, POMP, POSTN, PPA1, PPA2, PPIF, PPIH, PPP1CA, PPP1R14C, PRAME, PRCP, PRKX, PRMT3, PROCR, PRPF3, PRR11, PRSS23, PSEN2, PSMA1, PSMA4, PSMA5, PSMB4, PSMB8, PSMC2, PSMD11, PSMD7, PSME3, PSMG1, PSRC1, PSTPIP2, PTCH1, PTGES3L, PTK7, PTRH2, PTTG1, PUS7, PYCARD, PYCR1, QSOX1, RAB5C, RABAC1, RAET1G, RAN, RAP2C, RASSF7, RBM7, RBMS1, RCN3, RDH11, RDH12, REXO2, RGS10, RGS20, RHBDL1, RHOD, RIGI, RNASE7, RND2, RNF26, ROBO3, ROS1, RP9, RPIA, RPL14, RPL17, RPL19, RPL29, RPL32, RPL3L, RPL4, RPLP1, RPP38, RPS15, RPS18, RPS23, RPS27, RPS6, RPS7, RPS8, RPSA, RPUSD2, RSAD2, RUMY4, RUSC1, RUVBL1, RWDD1, S100A12, SAAL1, SACK1A, SACK1F, SAMD9, SAP18, SAT2, SBSN, SCGB3A1, SCN9A, SDHD, SDR9C7, SEC23A, SEMA4G, SEMA6B, SERPINE1, SFXN1, SH2D5, SH3RF3, SKA1, SKA3, SLC19A1, SLC22A17, SLC24A2, SLC25A15, SLC25A22, SLC27A4, SLC27A5, SLC29A1, SLC35A1, SLC35B1, SLC35E4, SLC35F2, SLC37A4, SLC39A2, SLC6A11, SLC6A2, SLC7A11, SLX9, SMIM3, SMO, SMTN, SMURF1, SNAPC1, SNRNP25, SNRPE, SOAT1, SOD1, SORD, SOX11, SOX12, SPAG5, SPARC, SPC24, SPOCK1, SPRR2B, SPRR2G, SPRR4, SPTLC3, SQLE, SRPX, ST3GAL4, STARD10, STON2, STX8, SUGT1, SULF1, SULT4A1, SWT1, SYCE3, SYT7, TAGLN, TCEAL7, TCEAL8, TCFL5, TCHHL1, TEAD4, TET3, TFAP4, TFF3, TFPI, TGFB1, TGM2, TH, TIMP2, TLCD1, TMED10, TMEM106A, TMEM171, TMEM248, TMEM45A, TMEM54, TMEM97, TOMM20, TOMM34, TRAF4, TRAP1, TREM2, TRIM63, TRPV3, TSEN15, TSPAN18, TSTD1, TTC9C, TTK, TTL, TTLL12, TUBA4A, TUBB4B, TUBG1, TWIST1, TXNDC17, TYSND1, TYW2, UBA6, UBASH3B, UBE2D1, UBE2F, UBE2Q1, UBE2T, UBE3D, UBE4A, UBTD1, UCHL3, UFC1, ULBP2, ULBP3, UNC119, UQCRQ, USP5, VAMP8, VCAN, VDAC1, VEGFC, VPS37D, VRK1, WBP4, WDR18, WDR4, WDR43, WFDC12, XPNPEP1, XPOT, YDJC, YRDC, ZDHHC24, ZFTA, ZNF280A, ZNF365, ZNF622, ZNF670

Column: 12920_2024_1818_MOESM2_ESM.xls-Table_S7-Table_S7_BHGs
Genes (249): A2M, ACTA1, ACTB, AGR2, AGRN, AKT1, APP, AQP9, ATF3, ATF4, ATF6, BAG3, BATF3, BGN, BHLHE40, BMP1, BMP2, BMPR1A, BRD4, C1QB, C1QC, C1orf54, CALR, CASP8, CAV1, CCDC8, CCL18, CCL2, CCL3, CCN5, CD14, CD4, CD44, CD80, CD8A, CDC42, CDH1, CEBPB, CIT, CNPY3, COL18A1, COL6A1, COL6A2, CREB3, CREB3L1, CREB3L2, CREB5, CRP, CSF1, CSF1R, CSK, CTNNB1, CTSK, CTSL, CUL3, CXCL8, CYLD, DCN, DDX39A, DRD2, EGFR, EHF, ELAVL1, ELK3, ERBB2, ERG, ESR1, ESR2, ETS1, ETS2, ETV6, FBXO2, FBXO6, FCGR3A, FCGR3B, FGF2, FGFR1, FGFR3, FLI1, FLT4, FN1, FOSB, FOSL1, FOXO3, FURIN, GATA1, GATA2, GJA1, GPC1, GPIHBP1, GRB2, GREM1, HCFC1, HGF, HNRNPH1, HNRNPL, HOXA1, HRAS, HSP90AA1, HSPA5, HSPD1, HSPG2, IGF1, IGF1R, IL10, IL1B, IL1R1, IL4, IL6, ILK, INHBA, INS, IRF7, IRF8, ITGA3, ITGA4, ITGA5, ITGAM, ITGAV, ITGAX, ITGB1, ITGB3, ITGB5, JDP2, JUNB, KDM5B, KDR, KIF14, KLF5, KLF7, KRAS, LAMP1, LCN2, LGALS1, LGALS3, LGALS9, LRP2, LY86, LYN, MAF, MCM2, MEF2A, MEF2C, MET, MMP12, MMP2, MMP7, MMP9, MTDH, MYC, MYF5, MYF6, MYOD1, MYOG, NEK4, NFATC2, NFATC4, NFE2L2, NFIC, NFKB1, NFKB2, NOTCH1, NR2F6, NR3C1, NRAS, NRP1, NTRK1, NUFIP2, OGT, PAK1, PDGFA, PDGFB, PDGFC, PDGFRA, PDGFRB, PDIA3, PECAM1, PIK3CA, PIK3R1, PINK1, PLAU, PLAUR, PLEC, PLG, PLK1, PML, POLR2A, PPARD, PRDM1, PRG2, PRNP, PTCH1, PTK2, PXN, RAC1, RECQL4, RELA, RIGI, RNF123, RNF4, RUNX2, SCGB2A2, SDC1, SDC2, SDF2L1, SEMA3C, SERPINE1, SGTB, SHC1, SLC22A17, SLURP1, SMAD2, SMAD3, SMAD4, SMARCA4, SOX10, SOX5, SPI1, SPP1, SRC, SREBF2, ST14, STAT1, STAT2, STAT3, TCF12, TEAD1, TGFB1, THBS1, THRA, TIMP1, TLR2, TNF, TP53, TP63, TP73, TRIM25, TWIST1, UBC, UBQLN1, UBQLN2, UBQLN4, VDAC1, VEGFA, VEGFC, VHL, VIRMA, XBP1, XIAP
